Gene lists read by software from the paper's tables and supplementary files (Rummagene). Names were converted to human gene symbols, whatever the organism studied; row order is not kept.

Genes (6): ACKR3 CXCR1 CXCR2 CXCR4 CXCR5 CXCR6
Column: fcell-10-882017.nxml--CXC_receptors
Caption: promiscuity in chemokine binding; one receptor may recognize several different chemokines and vice versa (**Table 1**)  Human CXC Receptors and their cognate ligands (Bateman et al., 2021)CXCR1CXCR2CXCR3-ACXCR3-BCXCR4CXCR5CXCR6CXCR7

Paper: PMC9252580
